Paper: PMC10686145
Gene lists read by software from the paper's tables and supplementary files (Rummagene). Names were converted to human gene symbols, whatever the organism studied; row order is not kept.

Column: CAI2-1-55.nxml--Up
Caption: By analyzing the top **1**  The list of the top 10 genes altered in MIA PaCa‐2 (left two columns) and BXPC3 cells (right two columns) following GW3965 treatment as determined by microarray analysisIFIT3IFIT1PARP9IL8PLSCR1TUBA1AECDAPEX1PARP14UTP14A
Genes (9): ABCA1, ATF4, CHAC1, PCK2, PLIN2, TRIB3, TSC22D3, TUBA1A, ULBP1

Column: CAI2-1-55.nxml--Down
Genes (9): C12orf57, C1QTNF6, CEACAM1, IFIT1, ITGB1BP1, KRT80, LEAP2, STEAP3, TROAP

Column: CAI2-1-55.nxml--Up_1
Genes (9): ABCA1, ACADVL, ASNS, ATF4, MVD, MXD4, SLC6A9, TMEM154, TRIB3

Column: CAI2-1-55.nxml--Down_1
Genes (10): APEX1, CXCL8, ECD, IFIT1, IFIT3, PARP14, PARP9, PLSCR1, TUBA1A, UTP14A
